Paper: PMC7017576
Gene lists read by software from the paper's tables and supplementary files (Rummagene). Names were converted to human gene symbols, whatever the organism studied; row order is not kept.

Column: 13059_2020_1949_MOESM2_ESM.csv--target
Caption: the ChEA3 web-server (https://amp.pharm.mssm.edu/chea3/) [37] and refined the experiment and sample annotation (Additional file **2**)  Additional file 2. Metadata of bulk RNA-seq TF perturbation data, including among others perturbation target, perturbation direction, GEO accession ID and annotated GEO sample IDs (whether samples belong to control or perturbation group). Those data were used to simulate single cells. (CSV 13 kb)
Genes (52): ARX, ASCL1, ATF4, ATF6, BNC2, CTCF, EHF, ELF3, EPAS1, FOXA2, FOXO1, FOXQ1, GATA3, GATA6, GLI1, HIF1A, HOXA11, IRX6, JUN, JUND, KLF10, KLF5, MAF, MITF, MYB, MYC, MYCN, NFKB1, NFYA, OVOL1, OVOL2, PAX5, PAX7, PGR, PRRX1, RELA, REST, SATB2, SOX5, STAT3, TBX3, TCF21, TFE3, TSHZ3, YBX1, ZBTB48, ZEB1, ZEB2, ZNF142, ZNF253, ZNF581, ZNF589
